Source: Rummagene, which extracts columns of genes from supplementary tables. Genes are given as human symbols even where the study used another organism, and not in the table's order.

Genes (2166): ANKRD40 TRARG1 CDON ATP8B4 DNAL1 LRP1B CIDEA AGAP3 TMEM135 PTPRM GBA2 UFD1 PGCKA1 SORBS1 UQCRH KLHL31 EIF4B REXO5 TMEM268 SNRNP35 ST3GAL6 OTUD6B AR ERMAP EYS ACVR1 IDE KIF21A TP53I13 MLX CD58 TBX3 TSEN2 CCDC50 B4GALT6 TTC39C NME3 BTD SLC35D4 GABPA SH3YL1 HEXD PCDH18 RNF111 TOB2 C3orf62 SRPRA IFFO2 GRIP1 LSM5 BCL7A TMLHE SERBP1 NABP1 UBE2G1 RPAIN MTHFS IFRD1 KLHDC8B NOAZFP RASD1 PSMD1 ERMARD PTGER3 LYPLAL1 WHAMM PKNOX2 TBCA ARID3B TMCO4 COL3A1 HELZ COX14 PFDN2 ANO5 STOX1 LZTS2 NUDT7 SMIM8 SYTL4 PCNT TBL1Y ARL16 PFKFB1 USP40 RXRA PLAAT3 TMEM164 SLC46A3 CD36 ASH2L MCTS1 TMEM259 NBPF19 EIF4G1 LNPK ABCA5 H6PD FADS1 CMPK1 LRRN3 ABCB8 TSKU B4GALT5 AK3 HIPK2 PHF7 FAH DECR1 NHLRC3 AKAP7 EPHA6 RHOBTB1 HTR2B C14orf180 RREB1 ADAM22 SPRY4 TOMM70 NEO1 SLBP ATG12 TMEM140 ANXA2 ARHGAP8 SNCG MKRN2OS SMIM19 HEPACAM XXYLT1 TBX15 SMAD7 PHYKPL RCOR1 KLB NDUFS8 THEM4 PGM3 ELP6 TBC1D24 SAT1 RTN4 ZNF438 AMPD3 COPA FAM149A ANGPTL2 UCHL1 CERT1 WDR26 GDAP2 UBE2G2 LIPE RTN1 GAB2 EHD2 HNRNPAB CDV3 ATL2 ARIH2 ZDHHC3 XPNPEP3 LHPP PEX11A ABHD10 IRS1 CPM PYGL MED6 MYEOV UQCRFS1 LRRC39 MGST3 FSIP2 MGST1 LSM12 DEDD KLF10 PYROXD1 DGAT1 WDR11 NIPSNAP3A MAOA ZNF398 XPOT RAB9A NGF TMCC1 RMDN3 SLC25A36 SEC31B ADGRG2 CABLES1 TMEM266 PLA2G6 SLC25A51 FBXO9 AMOTL2 TMEM120B DYNC2H1 CCN5 SNX10 PEDS1 OAT TBCK CCDC80 CRIM1 RETREG1 GOLT1B CC2D2B PLEKHH1 ABCD2 PRKAR2B SAMD4A AQP7B PAPSS1 GCLC HFM1 NECAB1 KRCC1 EIF2AK1 CDK5RAP1 GALNT13 PAIP1 SLC25A25 SLC25A1 TMEM178A ZNF18 AOX1 SERPINF1 MAP2K6 SUCLA2 NIPSNAP3B FFAR4 PIEZO1 FBXL17 HHIP PCNX1 KCNE1 TSLIG3A ITPRIPL2 CPEB2 RGPD5 ROCK2 TRMT44 PKDCC MKNK2 SCYL3 CCNJ SNX16 GPT PPFIA1 CPAMD8 CCDC146 SH2B1 CLVS1 ERMP1 GLRX UBQLN1 DUS1L CDHR3 PTGR2 MYH14 DBT SYTL3 STAT5B AGBL3 GSPT1 PSMC2 GCNT2 MAVS ZNF814 RAB1A NDUFAF6 MYLIP FBXO27 RAB29 SREBF1 HLTF KIF5B TNS2 MAN1A1 RANBP3L CD96 TMEM128 WDR12 ZNF23 AMMECR1L POLA2 SOS1 KATNAL2 EPHX2 HEPN1 JHY PFDN1 RDH5 GOLGA1 UBE3B NEIL1 RUSC2 TATDN3 C1QTNF7 EOGT FDFT1 GATB ACAP1 TNS3 PTRH1 FOCAD DDX5 SMARCD1 PLOD2 CHD9 ATP5ME TANGO2 ZNF682 SLC29A4 CFLAR CLPTM1L CLUH TMT1A ZNF195 MDFIC CCDC69 FAM186A KLRD1 SPON1 ZNF43 KCND2 TAPT1 SPATA9 GPR34 ABHD14B LUZP1 EPDR1 CDK7 SELENOO INTS10 RPRD1B TATDN1 CARS1 AZIN1 POLN TSPAN15 ID4 STEAP1 TMEM237 ENTPD4 PISD AKR7A2 ASPSCR1 SLC22A4 AGMO NDUFS5 NAV3 ALDH18A1 WDR93 COL5A3 SPMIP6 SLC25A26 LURAP1L IDNK IRS2 MAPDA PPP2R1B TIMM23 MAFB DIAPH2 ACSL1 MLYCD PRR5L TTC38 DPP7 MYOT ZNF133 DOK1 TMEM220 ZNF770 CLK4 RPA3 MACROH2A2 DTX2 GNS ALDH2 GPR180 SFRP1 SLC7A6OS CCNYL1 ZNF510 SLC38A4 F3 HYI SLC19A2 PRMT7 PI4K2A DDIT3 EPB41 RPP30 ULK1 AOC3 C6 ZNF521 FGF2 NOL3 MVD RIOK3 EIF1AY RBBP5 SHTN1 AMMECR1 UNC50 ETFA PLEKHG5 PNPLA3 BLCAP MCAM REN FIRRM SYNM RAP2C RGS17 ANXA5 LRIG1 SRGAP1 AIFM1 PRRG1 MTARC2 DCUN1D1 PRKAR2A CALB2 GM2A FAM217A SDHAF4 RBIS RPUSD4 VEGFB CITED2 ACKR3 NIT2 HILPDA ME1 CACNA2D1 ATG10 LIMCH1 PLEKHH2 POLR3F PGD ERI2 SUB1 AAMP SLC16A4 IDH3B ACSM3 EEA1 EML3 C8orf34 ACTR3B UBAP1L XYLT1 SHOC1 INSR ELOVL6 SELENBP1 CTIF SESTD1 PTPRQ AFF3 MEST SEC14L2 ZBTB1 UBR3 TWIST1 DLAT GIPC1 FOXN3 SAMM50 LOXL2 RECQL FEZ2 BNIP3 MMP19 PSMB1 CD38 ACKR4 GOLPH3 NFU1 OSBPL11 BAHCC1 ACOX1 ZHX1 PIGZ CIBAR1 MON1B ADH1B SMIM18 AGBL4 MSH5 KATNAL1 RHOQ ATP13A3 ETFB AAAS YTHDF3 PLAC9 DNAAF10 CEP20 PPP1R15B ACSL3 ZFHX4 LONRF1 RFESD MRAS TBC1D16 SPAG1 EMG1 ZNF549 OSBPL6 APIP DPT ORMDL3 LIMA1 C14orf39 USF3 PGR GYS1 MFAP1 RAD23A SHMT1 ZNF253 ZNF155 TTC19 GPR137C PFKFB3 RAB7B GNAI1 SPSB3 RER1 BAG3 DRAM2 FAM13A PRKAG2 ARHGAP20 ZNF503 WDR3 FAM234A AK6 GTF3A HSD11B1 LYRM1 ZNF343 FASN FAM219B MPST NUF2 TLCD4 LDLRAD3 RPS26 MYCBP MAPT ITGB1 DCDC1 GARIN1A DBI PRKAG1 TSPAN4 OSER1 TNK2 SUOX TSSK3 ADGRL2 NMRK1 SFXN1 CFAP221 CTNNBIP1 TLE3 PDHX C2orf76 ERAP1 PPP1R1A GPAM PTPN11 UBXN1 FNIP1 STPG2 SEC11A ECHS1 NMT1 STX7 MARCHF3 KRT8 ARHGEF6 SYN2 VLDLR UCHL5 TMEM131L FAM221A MTMR12 ZNF35 NUDT6 SKP2 FMO2 DCXR ZNF680 PRSS23 POLR2L CGGBP1 TSHR IRAK2 MYO1C SPTBN1 IFT27 SRP19 TSEN15 ERV3-1 ATP9A COA8 IQSEC1 EXPH5 ARHGEF40 SULT1A1 APMAP MALRD1 CTSL GLIS1 RELL1 ACSL4 NDUFV3 PLXNA4 PTGR1 NPY5R SNTA1 UBTD1 TRPC4AP BMP5 ABCC9 SERPINH1 FAM107B GOLGB1 KLC4 USP33 PDE3B GSE1 LETMD1 SULT1C2 ADPGK PSMD11 EIF4EBP2 DCUN1D5 MRPS27 STK35 CRK ENOSF1 PIR STK40 ADHFE1 KCNMB3 RRAGC TMEM120A RGCC SLTM RNFT1 ITPK1 SEC23IP PSMD12 LARP6 FOXO1 GTF2I TRMO ARHGAP21 REV3L TAF1 TYW1 SH3RF1 PJVK DNAJA3 NSUN5 HEBP1 NAPA LOXL1 EIF2B3 MTURN TAF5L ABHD5 GTF2A1L ACACB ZNF429 CMTR2 HEATR4 FAM199X OIP5 ACLY CD248 ATP6V1D GNPTG PSME3 FITM2 PIGX FAAP20 KLHL21 MLEC PTPN4 ANXA7 MYCBP2 ANO6 BCL9L SATB2 BHLHE41 STPG4 TMEM143 CPSF3 RBM15 PDCD4 ACOX2 SEC22B ALDH3A2 SLC29A1 SQSTM1 EMC3 USP30 PNKD LSM6 GCLM SLC31A1 TF ACO2 GPT2 ERRFI1 SLC16A1 PPP3CA ARID5B TMEM132C TMEM165 KCNIP2 NDUFAF5 STX11 MDH1 ST8SIA4 MRAP PIM3 NOTCH2NLA COPZ2 INHBB OBSL1 TMEM184C FAHD2A KLHL8 RBM4B LARP4B UBA2 GLI4 TJP2 GART TMEM116 GLB1 GTF2IRD1 TEX2 ZDHHC18 LDHB VSIG10 DCTN6 SLC9C1 SPDYE3 NPLOC4 PRKCH LACTB2 MIS18BP1 PSMA1 BCL2 HOGA1 ABCC6 CMTM3 CCT5 TMEM254 SMOC1 TMEM80 GPATCH1 DGKD TMEM37 TRPV1 HIF1A JRK CDKN2B SZT2 SLC15A4 DCAF1 ARF4 LIAS GPX3 CDO1 ZUP1 HPSE2 JDP2 FNIP2 VPS51 COX15 PALMD PARN ACSM6 SMIM36 CSF1 UBFD1 KANK1 D2HGDH TYSND1 NSUN6 STARD7 VPS39 KIAA1586 STX12 ZNF827 PGS1 METTL5 SLC7A10 GABARAPL1 CLINT1 ADM TRIM66 SNTB1 SLC19A3 PLIN2 MROH1 GSS CAPN7 TXLNG SH3KBP1 GLIPR1L1 SFT2D1 EPB41L5 PRDX2 ABCA1 PPARGC1B LRP1 NNT DMGDH MACIR NELFA C5orf15 NUFIP2 PEX14 MPC2 TBC1D2B WWC2 LANCL2 RHOBTB3 BCL2L2 DYNLT2 RBM20 IL17RC TMED5 CSPG4 ACAT1 FHL1 ZFP64 RGPD8 EDEM3 PSMB2 BTBD8 MRPS11 FAIM E2F4 AHCYL1 CHCHD3 CEBPA NPR1 CEP63 BBOF1 THRSP DHCR24 FGF1 SH3RF2 SLC38A7 WDR43 SCGB2B2 NOTCH2NLC ADH6 NSMCE4A ZFTRAF1 TIGAR ECHDC3 WFS1 TRIP10 EEPD1 AIMP2 CHKB TMEM218 DLEC1 SUCLG1 BCL6 FSAF1 ELL2 NEDD4L MT1X SLC35A3 PDE8B GRINA HSPA14 FHIP2A RHBDD3 MAPK10 PTPRF CIPC SMAD6 TBC1D20 PDCD6 RRP36 UVRAG QDPR URB2 MPPED2 CYSTM1 ACAA2 SUPV3L1 PDHA1 MARK1 AMY2B SPAG17 ZNF740 TGFBR3 HSD17B4 GPD1L LOXL3 USP3 TPRG1 SLC13A4 ZNF106 SURF6 TVP23B ZNF850 MTHFD1 SLC38A10 TAF8 TIPIN POR ZNF483 ARL6IP5 ZNF302 TRPA1 ZBED8L HOOK2 SPDYE2 TAF13 SYT2 HSPB7 CFL2 GLRA1 PTP4A2 GPI CFAP92 PMS2 TBC1D9 GALNT1 MIEF1 ELOVL5 SCAF11 C21orf58 FOXRED1 GAN SRPX SPDYA EPB41L1 DDR2 SFRP4 SCP2 CEACAM1 DDIT4 LPGAT1 STUB1 MTCH2 NRDC CPNE4 TMBIM1 ZRANB3 SLC5A6 ABHD12B SLC1A3 AKAP12 ACACA RBMX TTPAL SNRNP27 ALDOA FANCM MRPL32 SEMA3C DIPK1A MAP4K3 CRLS1 SCML1 CREG1 CCDC196 SESN2 SEMA3A HMGCS1 SLC38A6 ATR PHOSPHO2 C8orf33 PCSK5 FHIT FTCDNL1 SLC35G2 E2F6 MAOB MAP3K13 CEP57L1 SEC23A WDR19 CNTN3 LONP2 SHPK ORMDL1 RPAP1 FBXL12 NRIP1 ITGA7 NIPSNAP2 KLHL24 LRGUK NUPR1 RASGEF1B RASA3 THRAP3 F11R PSG8 ZNF273 AKT2 EMC2 NADK2 C19orf25 CATSPERG REST CPEB4 DAAM1 PTPMT1 APEX1 COQ8A SLC4A4 PBX1 TMPRSS9 WASF1 NMT2 TRPS1 TTC14 C2orf92 TM7SF2 TRMT10B HECTD3 SYCP2 PMEPA1 NME9 SNAPC1 CYP3A5 CYREN KIAA1958 GUCY2C ZNF117 SAT2 ZNF189 ABCB10 ZNF248 RILPL2 DRC9 SRA1 COMMD9 APCDD1 NDUFB5 DHX32 GPX4 PLEKHM3 RBP4 ZNF586 NFIB CAT DAB2IP NCOA4 FASTK EPM2A PPP1R12B DNAH9 CNTFR PSMA2 USP49 MAP7D3 ATP5F1C FOXN2 PLET1 MPC1 SUMF1 NPR3 FAM204A ZBED3 ASAH1 SHPRH PBRM1 CORO1C PSMC6 GNAL ETF1 AZI2 ARMC8 ZNF91 PHLPP1 TTC7A C19orf12 TEX14 MPP3 ATP5MG CDNF PCMTD1 FZD4 ZNF213 CCDC170 NIT1 PRDX6 NR2F6 HMGB1 DHX29 WDR41 COPS7B PC ZBED11 ADAMTS7 ESYT1 YPEL5 COPG2 ST7 TREH CS MRPS26 PGRMC2 MID1 FAM174A CCDC192 PCSK1 NUDT12 SDR39U1 ZNF626 RPLP0 BORCS8 PTPN3 RRP1B PCED1B DPP6 HSD17B12 COBLL1 C1orf52 SLC2A4RG GABRE MAST4 ANKRD28 FLAD1 ANGPTL4 BAG4 POM121 SOCS7 BKGD COTL1 BAG5 PSMC4 TRAPPC3 AASS GGNBP2 C1orf35 UBXN8 ITGAE ACAD11 PXMP2 INTS3 TFB2M TOM1L1 SPEN GPATCH11 DENND10 PALM2AKAP2 DCUN1D4 GALNT11 FAM89A CFD GJA9 USP24 BLVRA CCDC39 KANTR ULK4 TAFA2 CLTA DTX1 AKIRIN2 TMEM167A STAT5A ADCK1 NEMP1 ZNF592 NINL MYO16 RNF217 PPM1L TLCD2 DCAF6 CIAPIN1 TXNRD1 EYA1 ALDH5A1 YAP1 SLC25A24 MOGS NNMT DDX24 GDAP1L1 DNAJC25 GNL3 LDHA PRDX3 PCF11 DCUN1D3 PALM RRM1 ZDHHC8 SPDYE5 RCOR3 IL17RE GOLGA8M OAZ1 CAP2 BPHL ACOT8 COQ10B SNX19 FBXO17 USP45 ATP6V1H MCCC1 KIAA0040 RING1 LACTB RRAS2 RARRES2 COLQ NINJ2 MAP1LC3A ERCC6L PRR5 BLVRB TK2 ZBTB44 CES1 POLI PSMD6 MTRES1 COQ9 BET1 COX7B GYG2 UBAC2 ESRRA PLCXD1 PSME4 ECHDC2 FBXO4 CYB5A MGME1 PCGF6 PSMD4 SLC7A6 LAIR1 C8orf76 WDR20 MTRF1 ADAMTS12 GRTP1 PSMA6 THRB NUDT5 DRG1 KCTD10 TEX53 C9orf72 SRSF4 ACOT2 TNFRSF25 CSAD FPGS TNS1 PTPRS SETMAR ADAMTS15 NSD2 TMA16 CELF2 ADIPOQ KLHL36 CERS6 KLHDC10 FAM47E MYRFL NTPCR SIAE AK2 PCLO TMEM208 ACAA1 PXDNL CAV1 CAST ZNRF1 MSH3 PCCB ATF4 PEMT FNDC3B SGCG ADH4 MIS12 AGFG1 STEEP1 ACADS NBPF12 KCNQ3 SNX9 SPTBN4 BPNT2 ANO3 LVRN ATP5MC3 UBE2F ENO4 RNF144B IDI1 ANP32A PIWIL2 EIF2B1 SC5D DPH5 DCAF10 MMUT EXOSC3 RORB ADK NRG4 TENM3 HOXA10 HMGN3 NEK7 ASS1 ZCWPW2 TWIST2 CFTR HYCC2 GOLGA4 MAP3K20 STRAP ATOSA RTCB NOTCH2 MYH10 MTERF2 PRRT4 EHMT1 ALDH1L1 CUL7 SMAD3 PGM1 SDHAF2 PDZD2 SMIM3 L2HGDH ADGRA3 AP1M1 NBPF11 LGALS12 LRP11 CSKMT HK2 DHDDS PDE4A RHBDL2 IL6ST C5orf24 HLCS ENPP1 SP1 USP19 ASCC2 NFIX PCYT1A SH3GLB1 ADRA1A KLHL22 ATPSCKMT CCDC28A PALS1 GNL2 EHHADH AXIN2 CDYL POLM CDH20 SGK3 EIF3A STEAP2 AKR1C1 VDAC1 HEXIM1 SLC14A2 FBLN2 ECHDC1 ANKRD30A TMEM138 ENTPD3 AP3S2 MPV17L CCT6B TPGS2 CCDC107 EBF1 CLIC6 SCD TGFB2 GPR135 JKAMP TFDP2 TRAF3IP2 HEATR5B ACSS3 BCAP31 GLDN UBLCP1 ING5 IDH2 INSIG1 STMP1 ZNF839 SNX21 CIDEC ITSN1 LPCAT3 ACADVL TMEM126A CDC14B PCOLCE2 ATP1A2 ITGB5 SHC1 NRBF2 INPP5K ZNF664 HACD2 DNHD1 PSMD3 LMCD1 RBP2 CKMT2 FBXO36 POLD4 VWA8 ST3GAL1 GTF2E2 CD151 ZNF821 CFAP69 NDUFC2 AP2S1 EGLN2 CHKA MRPL45 ALK HSF4 PXDN PECR MAP7D1 COPG1 SLC35G1 SMYD2 SNTB2 CEMIP2 MAN1A2 NTRK2 ZNF322 SORT1 ZFAND6 PPP1R3B MDFI KLF15 THAP6 HSPB8 AK4 AVPI1 NADK BOK PUS7 YWHAZ NAA50 ABCC3 C19orf18 SAR1A ADAM32 CCDC12 STAU2 DOCK11 SLC24A3 LSS RABL3 PLA2G15 PNPLA2 RAB18 DSEL ANGPT1 LRRC34 SRPX2 ERCC8 LGR4 ATP5MK PPTC7 SLC25A42 NBPF26 ALPK3 TENM4 TTPA MPLKIP ALDH9A1 WDR77 DENND5B PMM1 ANOS1 BCL2L13 NLRX1 PSMD14 GTPBP2 OXNAD1 KCNJ13 EPB41L3 CLMP MNT MAGOHB BCKDHA BCKDHB KCND3 PTER SPESP1 WASF3 JADE1 POMP CYP2R1 CXCL17 NCK1 RPP38 ZNF234 SURF4 NDFIP2 CD46 PEX6 ID2 PEPD AACS PABPC1 TAOK1 FTL SESN1 MBTPS2 PLIN4 L3HYPDH PIKFYVE OPTN PUS10 IKZF4 MLLT10 ESR1 NOCT UPP2 CYRIB MNAT1 C2CD2 RPLP2 TRUB1 PBLD TPST2 PDP2 GHR NEK5 EPHB1 THNSL2 HSDL2 CD164 ATP2C1 AKR1C3 SSB GLRX2 ZBTB25 NTM TNFAIP8 MIX23 HMCES EPHX1 RHOT1 SLC25A44 DTWD2 NPY1R ADAM12 SGCD CD200 SLC51A ZNF138 SLC25A46 TUBB6 SOX5 CRY2 CD72 CALCRL PPP1R36 DCTN4 AAMDC PLEKHG6 DESI2 STOM FADS3 TMEM64 ACOT13 DOCK8 PPP2R5A QTMAN STRADB PLCD1 PPM1A FSTL3 ITIH5 SLC1A4 BTF3L4 VCP RNF146 ZNF254 ZNF41 SPRY1 GSDMB PHYH PHKG1 PGP CFAP70 ADRA2A RAB2A SLC60A2 METTL2B TLN2 ANKDD1A TANK UAP1 HEBP2 CCDC122 MCCC2 CEP295 RIGI LRRC9 SCRN2 MYO1H SLC25A33 MOGAT1 UQCC5 COX7A1 FABP4 DHODH APOL6 RNF141 MLXIPL ME3 DHRS7B RNF19A RBM28 IFT43 PDK4 ELP3 PSMD8 MDM2 PHKA2 TGDS AGL CRTC3 GOLGA5 HADH TRHDE KIAA0408 GSK3B ADCY5 SKI KLHL25 BMP1 LETM1 VKORC1L1 IL12RB2 SIK2 GOLGA8B ATP6V1E1 LMAN2L TSC22D2 ARSD PPM1B EMP1 LRRIQ3 DNAH1 SSU72 ALDH4A1 AP5Z1 ACAD10 PDK1 PPP1R10 TNRC6A ANXA1 AIG1 PIK3CB ITGB1BP1 GLS SLC22A23 LNPEP NDEL1 LMO3 RTN4RL1 YWHAG RAB5IF DTD2 BRIP1 PCCA RGS11 ATXN1L MSRB2 IPO11 SPIN3 C22orf39 GCDH CCDC91 DHFR CCNI GYS2 ECI1 CCDC158 TALDO1 TCTA RIDA RAB40C TYRO3 TAFA1 TBC1D31 MAPRE3 CCNG1 NBPF14 PLEKHM1 AGPAT2 ZFAND5 ABHD3 SHOC2 PLCXD2 RETSAT UQCRQ PWWP3A LIMS1 STK39 SIRT1 TTF2 GBE1 PRICKLE2 ADH5 AKAP19 PCMT1 AIFM2 IDH1 GKAP1 MYL6 PIAS2 RAB31 CELF1 BHMT2 GCSH ZNF608 TRIP12 TMEM63A DAPK2 ZNF69 UHMK1 SLC15A5 COL4A2 TSGA10 SCTR ALG8 RGN NAT9 SPDYE21 AKNA TECR NAV1 SEC61A1 ZCCHC9 NNAT MKKS TIMM10B RNF41 ASPH TEAD1 ANXA6 UBE2A ACO1 PRXL2C SMYD4 ATP6V1G1 BCAS4 ACAT2 TRAPPC6B ZNF594 FAM76A ZNF704 PLIN1 ACYP2 CDKN1C WDPCP ZNF746 GSN ACVR1B INO80C PEX19 IARS2 TCF7L2 MED8 EFNA5 SLC1A5 KCNB1 COX18 MAP2K3 ADCY6 TACC2 PLEKHO2 ADAMTS5 MYNN POMZP3 PDXK TIGD7 POLR2E BTBD6 LEP WBP1 CUTC CDYL2 SIRT3 LARP1 IER2 OLFM2 RPIA DCPH1 SLC30A6 DUSP4 HAUS3 ACBD4 BMPER TOM1 CEBPB INSL6 PRKCD RSRC1 CEP126 PDE4DIP HDHD3 GYPC DNAH6 CETN3 PRKCQ CCNC GREB1L TKT UTY AKR1C2 ARHGAP28 RUVBL1 GLCCI1 CACHD1 ZCWPW1 OSBPL1A TXNDC16 PTPRG KCNU1 TMEM144 MTHFSD INTU PCK1 CCDC18 EFEMP1 ADNP2 SMAP1 COL4A1 LARP7 MAMLD1 ZBTB43 RIC1 SETD7 SLC25A20 ARID3A CALCOCO1 MBD2 TRIM35 STRBP MPZL1 PCYOX1 PIGS SYCE2 ANO10 DCHS2 TBC1D4 PRP4K ETFDH ANKRD46 RHEB AQP7 MROH8 PDCD1LG2 SLC16A7 THSD7A PLPP1 SPX ELMOD3 NQO1 ATP2B4 CSTB PDGFC ADIPOR2 MAP7 TULP4 PARP2 MECR ALDH6A1 UPF2 GFPT1 HDGFL2 DEPP1 ACSF2 CDC37L1 ZNF552 ZFX LMO4 MOCS1 TBP SLC22A5 SYNE3 FRMD4A SSH2 SEPTIN11 DMXL1 PICALM ZNF395 LAMA4 TMEM192 LENG9 C5orf34 VPS4A DIP2C C1GALT1 BEAN1 AKIRIN1 NFIA PRXL2A BLOC1S1 DGKI RNLS FHOD1 GPD1 SHISA6 AP2M1 LRMDA SPARC AKAP1 MTIF3 MAST3 RPS4Y1 CRTAP ZBTB37 ACADL NAGLU GCOM1 VEGFA PHF3 RWDD3 SQOR FBF1 ADGRL1 FAM50A GEMIN2 TTC3 GLYAT AKR1A1 SLC25A18 IFNGR1 TARDBP YPEL2 SHARPIN ZNF546 IHO1 COL5A2 TSPAN3 ZBTB41 SLFN5 CHRDL1 RTN3 POP5 NCKAP5L FREM1 COQ5 EIF4E3 ATG14 PILRB SNX8 TMEM170B PGK1 APOE SIRT5 CYB5B ACER3 DCC GOLGA8A GPLD1 ENPP2 PCBP3 MBNL3 SERP1 ZNF19 FSTL1 NOTCH2NLR DGAT2 ADAMTS2 NQO2 MTARC1 MREG VHL ZFPM2 BLTP3A SMARCA2 FERMT2 DCAF8 SLC16A3 CSF2RA ZC3H11A CHP1 SIX1 TBL1XR1 MICA EYA2 NARS1 DHTKD1 CCDC92 PPP3R1 LPL HACL1 PLAAT5 SLC39A11 RNPC3 PLIN5 PXDC1 GTPBP4 DCAF5 POP1 SAR1B SNX5 CSRP2 SPDYE1 GSTM2 DLD IRAK3 OXCT1 RGS22 ILRUN HDGF MACROH2A1 MKX ATE1 SGK2 SLC25A16 PLAGL1 PLA2G4A NDFIP1 CRYAB DDI2 ECM2 ACSM5 MAP2K1 ZBTB16 IDH3A CATSPERT DNAH14 EXTL2 TP53INP1 CCPG1 LPIN1 PHLDB1 CEPT1 SEC24A TIMM17A SYT17 RAD23B GRK3 NR1H3 MOCOS SGF29 KLHDC1 PSMA7 TRIM52 SPMIP2 ERBB4 WDR88 APBB1IP ACSS2 ACVR1C CRYBG1 RCL1 ZFP91 FADS2 CEBPG IGF1 FAM20C CCN1 CNOT12 PPARG BNIP3L PNPLA7 PRKD1 RBM48 PNO1 HIVEP3 PYGB GLYCTK G0S2 ACER2 SH3BP5 TUFM HDHD5 POLR3GL USP9Y PDE11A SCPEP1 THSD7B OGA CLSTN2 GRIA4 SPSB1 CACUL1 DEGS1 ARV1 ZFY AFF2 USPL1 UGP2 BMPR1A SSR3 MMP14 SVEP1 PHACTR3 CXCR5 TENT4A STK38L VTI1B NFIC CCDC125 SYDE2 TRIM8 CKB AZGP1 HNMT MMD ZNF605 CYP46A1 ATOX1 BANK1 RNF150 ZNF714 TNIP1
Column: 41467_2025_62964_MOESM5_ESM.xlsx-Adipo-gene

Genes (1841): SCAI XRN1 PNISR KIAA0753 KCTD3 AKAP9 RBM39 SELENOO SH3YL1 LTBP4 CSAD MCCC1 XXYLT1 EPB41L2 MARK4 PRRC2A MAN2A1 SMARCB1 BCLAF3 TTC23 MGAT5 SPON2 ME1 PLXNC1 GAK ZNF580 CHD3 FAP LEF1 AR DDX59 IMMP2L RPAP2 PTOV1 TOR1AIP1 NSD1 CBLB SENP7 MYLIP PDE7B QRICH1 SIRAL2 UQCRC2 BBS9 SPIN1 SLC17A5 TFPI ELMO1 RFLNA RPGRIP1L AGMO LYRM2 TACC2 OMD FAM20A GRK5 BAZ1B ANKRD36C TTLL11 PGR CENPP EPDR1 SS18 ZNF84 RARS1 TNXB AKT2 SLCO1C1 EYA2 TBC1D2B DISP1 INTU TRIM2 FBXO17 SFXN1 TENT4A ARNT COL6A3 SESTD1 ZBTB1 SLC14A1 CDK5RAP3 CELF2 CBX7 PER1 TSPAN5 MTMR8 U2SURP SYNE3 MIPEP ALDH5A1 RGS6 STXBP4 NEK9 RBMS3 TRAF3 DIO2 COLGALT2 SOX8 FBLN5 RHOJ ODF2L FSTL1 RALGPS2 CHD4 TMEM135 MBTPS1 SEC16A ZHX2 ANKRD11 RAB30 FAS GSTA4 EVL GREB1L YTHDC2 VPS8 BBOF1 GDI2 CEP192 ADAR NCKAP5 GGA2 LRCH1 KCTD7 EFCAB7 PHF11 WASHC1 DHX15 SDHD MX2 MLPH OTUD5 SETBP1 ESR1 PANK3 PTCH2 KMT2D TMEM63A RB1CC1 TASOR2 RASSF4 COL24A1 XYLB ABCA6 GPATCH8 RND3 KDM2A CFAP91 DDX55 SSBP4 COL1A1 UAP1 GGA1 GRIA3 COG3 COL21A1 GLI1 NOTCH2NLC GRAMD2B REPS1 RRBP1 TMED8 LDLR GTF2I SEC23A SPG7 ANOS1 RAD23B DNAH7 FIP1L1 TSPAN4 NCOR2 ACOX1 MCM3AP PPME1 SCD5 SFPQ HMGN2 TUBGCP5 CEP57L1 SMAD9 RBM5 CDC42BPB HERC6 MPC1 CNN3 AGPAT4 AGPS PER2 VIT EIF2AK1 DNM1 LMBR1L DIS3 ZNF652 EIF2B3 SEPTIN2 SEC22B FGD6 STXBP3 CARMIL1 PAMR1 EPRS1 TYRO3 ACADVL ADCY9 BBS4 CIAO1 GTF3C1 DLG5 ATP11A FGFR2 FSTL3 LATS1 KIAA0040 APPL2 LPIN3 TET1 JADE3 PRTFDC1 GTF2IRD2B IFT122 COLGALT1 IRF3 LCOR DLG2 GOLPH3L ARRB1 RBCK1 HORMAD1 SEC24C BCR FAXDC2 PGAP1 FAM76A TNFRSF14 FBXW8 PCYT1A CALU MXD4 BMPR1B SYCP2L P4HB SETD2 CDRT4 AKAP12 COL6A2 UBE3B ZNF75D DTNB RABEPK ANKS1B SMC5 COQ8A CDK19 SYMPK KATNIP ZFY USP47 SERPING1 SLC4A7 CSNK1E COPB2 AASS SDAD1 CIZ1 COL28A1 ABCC5 IL17RD PRKD2 TRA2B THUMPD2 YLPM1 ANAPC4 AMD1 TAMM41 SEC63 GOSR2 AMT NPHP1 MTCH1 TNNI3K NHSL1 UBE3C CPQ TRIB2 PKP2 HMGCS1 ACOX3 RBMS1 LDLRAD3 SMARCA5 ZC3H11A DDHD2 ERCC6L2 MIB1 PRIMPOL HPS5 GOLGA8A STX18 C1RL PHC1 TBC1D23 CASK IARS1 SLC25A37 NCOA1 NSUN6 HHAT APTX AMBRA1 ATP6V0A1 SPRED2 CARHSP1 RAD50 NLGN4Y EEIG2 APOD GOLM2 ZC3H14 ZRANB2 PSMD11 USP13 ZMYM2 HEXB CTNND2 ANKS3 TMEM98 ZYG11B GPSM1 MCTS1 SH3D19 ZC3H13 CEP89 CIRBP TIMM23B CDKL1 DCDC2C PCMTD2 GOPC GK5 PTPN11 PPFIBP1 ZNF609 IFT74 TENM2 DCBLD2 TNPO2 SRP54 AHNAK PHF21A GFPT2 TRIT1 ANTXR2 RNF212 PHF3 CDC73 TTC14 ADH1B OCLN ANKH SLC1A2 TNS2 AGBL4 MAP2K6 EBF2 MRE11 DCAF6 HECW2 RASSF1 PLA2R1 SIDT2 QSER1 OPHN1 EPS8 GON4L CPSF4 NECTIN3 PDE10A SIPA1L1 ARHGEF40 DGCR8 SLC35B3 DNMBP ZNF333 LRIG2 CC2D1A ERCC1 LPCAT2 SPAG9 NSD3 ZNF783 DENND5A LMO4 TSPYL2 EVC VPS36 FBH1 YAF2 ANKRD6 BLTP1 SMC6 TRAM2 DCAF8 HP1BP3 SRSF6 XYLT1 BPTF CEP112 PRPF3 SUGP2 ZFP64 CPNE8 CARS2 SPRY2 WNT5B C1orf52 SORL1 PEBP4 GAS7 IREB2 USP4 SLC36A1 CSMD2 CRISPLD1 VWA8 NR2C1 KAZN P4HA1 POLK SLC2A10 ARMC2 CHD9 SEMA3D MBOAT1 ALDH7A1 CYP1B1 TMEM260 SLC25A32 SMARCD2 INPP1 MIGA1 SLC5A3 TPST1 ZC4H2 YEATS2 CLASP1 ZEB1 ANPEP PDGFRB NINL NF2 WDTC1 TSC2 RIF1 ZC3H7B DZIP3 SCAF11 DDX39B TPD52L1 IFT88 SMO KIF3A SLC39A9 HECTD4 IPO5 NMD3 ACCS ACSS1 ABCA13 PHRF1 SETD7 HMGB1 DPP9 LRP4 POU2F1 BMP7 NLGN1 POGZ SNX4 FAT1 KCNIP1 TEX9 LUC7L ABCA5 CLCC1 PEAK1 SEC31A ATP8B2 KDELR2 FLCN SIMC1 DLC1 CEP43 TCF7L1 TLN2 NVL NOTCH2 LSP1 WLS VSIG10 PHLDB1 PI4KA TBX15 SPRY4 ANKRD36B KMT2A SRBD1 NUP98 TCTN1 AJAP1 USP48 ABHD2 FBN2 INTS10 ZNF26 AP1G1 DTWD1 SCFD1 RTKN ABCA1 SCAP AKAP17A PLEKHH2 FAM193B CIBAR1 BTBD3 TRANK1 KCNK2 ECPAS CNIH3 PTPRD RPS6KC1 CEP44 UBR3 PXK LRP1B ANKIB1 STK39 EDRF1 TSLIG1 SPAG17 GARNL3 FSD1L PARP14 NAA38 KIAA1671 TM9SF4 IFI44L GLMN SMARCAL1 ENOSF1 EVC2 TBCD SETD5 KHDRBS3 ZKSCAN1 PHYKPL ZHX3 LRRK1 CNTN3 SPATS2L PC MLXIP C2CD3 FBXO9 SMAD3 CLMP LARGE1 DDX42 HMGCLL1 PER3 SLC9D1 CAPN3 ETNK1 TCF20 DDX17 GTF2H1 TMEM161B ABCA8 PARP9 PDS5B TFB1M FANCM CCDC171 USP11 DHX32 WDR27 CSTPP1 THSD1 KRCC1 SPART RUSC2 ARMH4 HNRNPUL1 SHROOM4 NAB1 WIPF1 ABL1 PUM1 L3MBTL4 INTS6L TRAPPC12 BTG2 RASSF2 SPRED1 KIAA0319L SCARA5 N4BP2 PDGFRA WARS2 NBPF12 SLC25A43 SOBP PDPR RIC8B PAN2 CEP290 PARP4 RBM26 UBXN7 EIF2AK2 GPBP1 NFE2L2 SLC41A2 MATR3 COPA MAEA ZDHHC17 SND1 CORO7 PTPN9 NCOA5 IP6K2 BRWD1 FAM184A CFAP69 FAM171A1 RAPGEF6 SPEF2 ADAM19 TPP2 FRMD6 FREM1 ZFAT SPTLC1 SAR1A NREP CATSPER2 MTERF4 INTS3 STIM1 VCAN IGF1R ARHGAP32 CREB5 BCAP29 TAF7 ARFGAP1 CALCOCO2 DYNC2I1 TRIM62 RBBP6 CPNE1 SCARB2 ANKRD13D CD47 IQCN MCF2L2 NFIC IGFBP5 SCARF2 SNRNP70 SLC35F5 EIF4G1 EFCAB6 TRIOBP FMO2 USP32 LRP6 ENTPD4 KDM3B CDADC1 EXOSC10 GPR107 ICE1 MTOR MTAP MMP2 ITGA10 RASA3 PAPSS1 SEC24D SPPL2B TRAPPC11 ADGRA3 PLXDC1 MAPK8IP3 RC3H1 USP54 EIF2AK3 D2HGDH DOCK1 WDR19 CRAMP1 SEC24A GOSR1 NPAS3 PHC2 TGFBR3 COX7A2L MOK LRRIQ1 USP10 ITPKC UNKL SCP2 IGFBP7 PREPL TMEM263 SHFL PXN DDX24 NALCN FDFT1 MKNK1 YBX3 PNPLA7 FGFR1 NPAS2 NIPAL2 ACAD11 DCLRE1C DROSHA CHODL ABCF1 NID1 IRAK1BP1 PILRB LAMA2 UBE2Q2 ESCO1 ACSS3 EZR NUP42 APLF SHLD2 RBM4 RILPL1 ARHGEF11 TTC3 CA5B SPATA7 RAB28 KMT5B PSD3 FAM114A1 TTC12 ZNF621 APPBP2 NT5C2 NNT GLT8D2 SLC25A27 CHN1 PARP11 ADGRL2 TXNL1 VPS51 LTBP3 SRRT ZRANB1 NAPG RNF157 RMDN2 YJU2B LUM SMARCAD1 PDLIM7 IFT54 MID1 MSRA GOLIM4 PPM1A SMARCD3 GPC5 SREK1 PKDCC MMP16 UNC5C INTS9 DYNC2H1 TBC1D16 CHPT1 ESYT3 G2E3 ATN1 SLC13A3 STAM2 CLK4 SHANK2 ADCY3 INTS8 UACA PIGN ATP1A2 PLAGL1 CSMD3 UBXN2B CABIN1 PPM1K EPHX2 HMOX2 EXOG EFL1 DET1 ENTPD6 GABPB2 ARHGAP35 AHCYL2 TPCN1 AXL CMTM8 PRR14L HIBADH IFT81 RORA EFHD1 RUFY2 NAA11 RFTN2 PODNL1 NFXL1 PTPRA ANGPTL7 FOCAD C2CD5 DUS1L DDX60L MKLN1 MCC C1S RNASEH2B MEIS1 SGPL1 CCDC191 ORC3 TMEM91 PPP2R3A DCAKD USP42 STIM2 PTBP1 SASH1 BBX MAP3K4 ZNF438 OAF FAM110B RBM6 PWWP3B IFI44 SKIC3 MAN2C1 LPIN1 ZNF37A NFIX CAPS2 B9D1 SLC38A10 UIMC1 FAM168A ALDH1L2 WIPI1 PACRGL ADGRD1 HMGCR STAT2 NFAT5 DHX8 SRRM1 LARP1 CEP164 RNF115 CDC14A CRPPA METTL25 SQSTM1 LONRF1 ABTB3 CBFA2T2 LARP1B ECHDC2 TYK2 CCDC200 HLF TMEM67 LAMC1 SLC25A36 OSBPL10 APPL1 TMEM14B CDC16 KANK4 FGF1 ASMTL PI4KB FGF13 RBM28 TUT4 SUDS3 NPEPPS TPRG1 GALNT16 USP46 CFH KANTR FAM120B CNTNAP3B PLEKHA5 PLOD1 NGF PRKCA POR MBD5 NIN CCNL2 LYPLAL1 RGS22 MAN1A1 THRA TOR1AIP2 KMT2B CHD6 NEGR1 ARAP2 PRICKLE2 ZC3H7A NAALAD2 NPDC1 SRSF3 TSGA10 FPGT ANKAR TVP23C PLCG1 TIA1 COL15A1 BDH2 PAM SGMS1 RNF144A SCAF8 TMEM259 PCED1A ARHGAP44 KIFAP3 MIDEAS SFSWAP LENG8 HGSNAT XIAP COL5A1 C1orf21 ARHGEF1 DAAM2 FAM193A METTL16 ALMS1 UNK DENND2A POMT2 DHRSX YAP1 ROBO1 KCNS3 TTC28 CXCL12 TNFRSF19 PDE1C FBXL17 FAM120C ACVR1B LAMB1 GPR135 ATXN10 WFDC1 ACVR1 FBXW4 KIF27 BLZF1 PCF11 DDR2 ZNF700 PTPN13 ARCN1 YY1AP1 SRPK2 CRMP1 TIAM2 BCL7C PAK1 UTY GIGYF1 PTGDS SLC66A3 ST3GAL5 NIPSNAP2 DLEU7 FHL2 SLC30A9 DNAJC1 PKD1 DLST PALS2 TNIK CMYA5 NAIP BHMT2 JUND MYO6 CLINT1 FUS SFXN5 STAT5B HAS2 CYP20A1 C3orf70 DTX1 FNBP4 CCDC7 PRKACB IQSEC1 CCDC30 OGN H6PD GOLGB1 CEP126 ZNF318 ZNF76 LIMD1 NRP2 ANKDD1B GPATCH2 ANKRD26 CCDC144A FADS2 SLF2 ADAM33 TFG NUMBL ASB3 ADAMTS19 MOB1B PPP4R3A HDAC3 PRKG1 ST3GAL4 NAV1 PHLPP2 TXNDC15 THRB VAV2 GOLGA4 ZCWPW2 USP33 ADAMTS12 LRP1 ACAP3 SACM1L HLTF RBM25 CYP27A1 MGA RUFY1 GATAD1 GPC3 SPTBN1 MTA1 ATG13 CYP4V2 SPATA6 REV1 LETMD1 PAGR1 B4GALNT4 GDPD5 PFKL KAT6B FKBP10 GDI1 RAB12 PYGB RNGTT PPP2R5C PRRC1 SREBF2 ZMIZ2 KCTD10 PHF20L1 LAMA4 DYNC1I1 CLCN5 PIK3CA PID1 REPS2 MFF MAPK8 PFKFB3 CHD2 AP2A2 ANKDD1A LZTS1 L1TD1 MROH9 FHIP2A ENTPD2 SETDB2 EIF3B PLAC9 ACACA KRABD5 SF1 ANK2 ARHGAP10 ZC3H12B CLIP4 ETV4 PDGFD MEOX2 HDLBP CNTN4 ARSG GGT7 RIMKLB ZBTB20 KCNG3 CCDC180 ARHGAP1 ZFX NMRAL1 ARHGAP21 GDAP2 TCF4 DOCK7 CEP128 KDM5B TRIM33 AUTS2 TBC1D32 SMARCA1 TMF1 RPH3AL ATRX ARRDC3 EGR1 SIPA1L3 KLHL22 ANKRD36 HDAC4 KREMEN1 ACLY KIAA1328 CDK12 COPG1 MALRD1 PRMT7 LIMA1 FBRSL1 RBFOX2 STAT1 FBLN2 BNIP3L KIRREL1 NR1H3 PANK2 COLEC12 ARFGAP3 ARHGAP29 LRRK2 KANK1 KLHL24 CRTC1 PPL ZNF346 CHD1L PSPC1 TSC1 ZMYM1 GCN1 GSN COL3A1 IDS POFUT3 LMAN1 ATG4C PARP12 ALDH1A3 TNFAIP2 SAFB2 IFT172 CARS1 F3 NHSL2 DUT HM13 SNTG2 SDC2 KDM4B TRIM22 PPP1CC ANKMY2 KHNYN FRA10AC1 AFAP1 NR1D2 P2RY14 ZMYM4 PIR VSTM4 FUBP3 STK38 CP MAN2A2 NADK2 SULT1A1 ENOX2 RTN1 KDM5D DENND1A ZFYVE9 DNMT3A CEP83 SLC25A45 CGNL1 THBS4 CCS PLSCR1 DMGDH PIGL GPR173 RUNX2 COL8A1 NPHP3 RANBP2 PRKAR1A RUSF1 CERT1 MCEE SLC12A2 ZNF559 MTA3 ZNF655 PEAR1 KIF21A SREBF1 SUSD1 TBL1XR1 TUSC3 IWS1 PRRT2 SYNCRIP STAT3 MTFMT ZNF708 AP2A1 GRSF1 OLFML2B MAVS ZBTB46 MSH3 UPF3A MED12L BBS5 CECR2 POM121C DCLK1 ARHGAP5 ZFYVE16 FBXO32 PMM2 TMEM50B SCMH1 EXOC7 RABGAP1L PPA1 PRPF40B EPG5 TWIST2 SMYD3 BICC1 DPY19L3 ATL2 PTBP3 GALNT7 RPAP3 MLH3 PDE4D KPNA3 GLYR1 SMCHD1 CDH19 TMTC2 NSMAF RHBDF1 ABCA9 GALNT11 PTCH1 SON CADPS2 SYTL4 ZNF638 PCBP2 PSME4 MGST1 NOP58 TTC21B PI16 PRPF40A ELP1 PPARA MDM4 TNKS MAP1B SRSF11 PMF1 HNRNPH1 CCDC82 EBF3 ARHGAP19 ETV1 GOLGA2 FARP1 CCN1 NKTR CASP8AP2 INVS PLD1 COQ4 IFT57 KLHDC10 TRIP11 NR2F1 CAMKK2 CRYBG3 GOLT1B TIAM1 PLEKHA2 COG6 BOD1L1 SENP6 SRPX2 GNAL EPC2 DZIP1 UBE2O CEP162 OTULIN USP9Y BMPER SCARB1 NQO2 FBXO22 NBAS SPG21 SLC4A4 PPM1L CRISPLD2 GXYLT2 ZFP90 POU6F1 IFFO1 SHROOM3 EPHX1 FNDC3B TCERG1 CCDC57 DDB2 CREBBP EP400 PPIL2 BAZ2B CASD1 CHCHD6 SCARA3 IST1 PRPF39 TIAL1 ITPR3 PAK3 RUFY3 PRRC2C CRACR2A TMEM200A ERCC5 LRRC41 ZSCAN5A EFHC1 STX17 NCKAP5L BIRC6 PXDN SPAAR TTC27 NAP1L1 SAR1B CAND1 JAZF1 LASP1 MAP3K7 YWHAE GLI2 NUP160 PLCB1 WDR35 BTAF1 UBR2 VPS54 CILK1 STK3 YTHDC1 STX5 RIMS1 SLC6A20 EHMT1 ZBTB8A ST7 SACS HDHD2 DVL3 ZBTB4 SNED1 PRDM5 ILF3 SCCPDH PLPP3 USO1 KIAA0825 AGO2 NDUFS1 TRIO PGM3 CREB3L2 FAM120A TBX18 TSHZ3 KLHL13 CUL4B GTF2IRD2 MRNIP SVIL ZDHHC21 EBF1 KCNB1 CBR3 ARMC9 MMS19 MCTP1 CAPN1 RINT1 ZNF254 IFT140 RNF114 ZNF521 EXT2 TMEM117 SIN3B TEF MPZL1 FAM111A KIZ CROCC NPRL3 MTMR9 ITFG1 LTN1 DHX57 TUG1 IQCK SLC6A1 SLC44A1 BRD2 DENR ADH5 GTF2IRD1 KLF12 SOCS5 PMS1 DNAI4 SHISA6 SCN7A ADIPOR2 PRTG WWC2 NEK10 TBCEL MRPS6 GMPR ATF4 ENSA PHF2 PKNOX2 AP3D1 GORASP2 NOL8 TP53BP1 UBAP2L ADGRA2 GALNT10 UVSSA MCTP2 DYNC2LI1 ERLEC1 MAP3K1 OSBP KDM7A GFPT1 PARD3 IGF2R PTPRS SCUBE3 EDEM3 WSB2 COPG2 RPS6KB1 USP9X BRD4 PDE4B WWTR1 MRAS SOX6 TBC1D19 PRKX PDXK SEPTIN9 THADA HOMER2 ACADL MEGF8 PRKAG1 PDGFRL PURA C1R GLCE PHGDH TTC8 DTNBP1 IFT38 RSRC2 ANAPC5 MXRA7 DCUN1D1 GBP1 PAXBP1 MLLT6 JUN KDM5A DRC8 EDA USP24 SLC23A2 FAM13A PTGFR PRKD1 PRKRIP1 ACYP2 BTRC RBFOX1 SUCO SDHA THOC2 ZZEF1 CNTN1 C6orf62 ATXN2 CENPC PRKAA1 UBR5 RAI1 BCLAF1 MICU3 GOLGA3 MAPK10 DCN SERPINF1 ATP10D CRLS1 GBF1 ESYT2 IFT43 TTLL3 STXBP1 CFAP44 RARS2 APP COX6C MZF1 RAB5A RGMA TENM4 SUB1 CDK14 KLHDC1 NRBP1 NBEA KCNT2 RNLS EGFR DENND4C EIF4G3 SUPT20H ZNF251 ARHGAP20 BRD1 DYNC1H1 TFCP2 SERINC5 EZH1 GMCL1 TRERF1 ERGIC1 GPD2 RUNX1T1 ALS2 ZNF519 MTMR1 AHI1 VPS13B USP36 WRN TRPS1 IBTK AFF4 MYO15B RNF170 APBB2 MPDZ DCP1B LSS SLFN11 SAMD9L XPO1 BAZ2A ZCCHC7 GALC EPHA7 ZNF106 TRMT11 TCF25 ADCY1 PRDM10 GPLD1 SF3B1 CUX1 ZNF445 IFT80 TNRC6C NPIPB5 OGT TRABD2B DCAF16 KDM5C COG7 TLE4 NDRG1 AHDC1 ZCCHC24 CHIC1 CSNK1G1 ABCA10 SPATS2 KCTD9 NAPB CYTH3 PODN RBSN ZNF605 NEK11 BCL2L13 CCDC192 MAML2 FAM171B SPECC1L ECE1 CHSY1 ICA1L ZNF516 EPB41L1 DENND2B MCCC2 DEAF1 TMTC3 TMEM167A RBM10 USP7 FBN1 EPS8L2 RAB4A CDK15 INPP4B NISCH ELOVL2 C6orf89 TCAF1 TPD52 GOLGA5 PCOLCE GABBR1 HCFC2 COL1A2 CTDSP2 USPL1 ZSWIM5 MRC2 LCNL1 EPHA3 ACSL3 SZT2 MDC1 NUP153 ALDH1A1 GLO1 ADD3 ING5 PIK3C3 AEBP2 DDX31 FAM162B SMOC2 RHOU MXRA8 FN1 ABI2 ATF7 TK2 SSPN POLR2A RCOR1 RHOT2 KMT2C CTBP1 HEPH DDHD1 RPRD2 CD164 ZDHHC9 OSR2 USP22 AFF3 KIAA1755 NUS1 ZNF292 SLCO2B1 STAM MON2 PDK3 AGBL1 CASC3 TSHZ1 EWSR1 OGFR MINDY4 RHOBTB3 FOXP2 RELL1 NBPF15 LMF1 CPED1 TRIM4 PIBF1 PACS2 CNTLN COL6A1 SEMA3A NTN1 BCL2L1 BDP1 KIAA0232 SRPX FOSB SLC16A2 LHFPL6 HUWE1 CAPN2 CCDC170 MDN1 NOVA1 LHFPL2 CCNL1 BCL6 PIAS2 CSRNP3 LY75 TENT5A C2CD2 ZNF532 CLK1 THBS3 XAF1 SMPD4 ERCC3 EPS15L1 ATP13A2 TIPARP PDZRN3 NAAA ZBED5 ZNF618 DHX30 IGF1 HPS3 ECM2 MGRN1 COPB1 LRRC49 BBS1 TERF2IP PRKDC DDX50 TSC22D3 DMTF1 MAU2 PPP1R10 OSBPL5 ADAMTS6 MSL1 ACBD3 ZNF280D AKAP8 PARP6 SPICE1 MEIS2 SP1 RFC3 RNF24 LONRF3 RSPH3 NTRK3 FOS MTCL1
Column: 41467_2025_62964_MOESM5_ESM.xlsx-endoC-gene

Paper: PMC12375038 (part 2 of 17)
